Gene lists read by software from the paper's tables and supplementary files (Rummagene). Names were converted to human gene symbols, whatever the organism studied; row order is not kept.

Genes (5): KIR2DL3, KIR2DS4, KIR3DL1, KIR3DL2, KIR3DS1
Column: nihms795280.nxml--Constant
Caption: did not exhibit any binding even at the highest tested concentrations (Fig. 2a and **Table 1**)  Kinetic values of KIR binding to HLA-F OCs as determined by surface plasmon resonance. All values represent monomeric interaction kinetic values calculated from the ‘bivalent analyte’ fitting model on BIAevaluation software and are presented as mean ± s.e.m. Asterisk (*) indicates there was no binding detected at highest tested concentration (0.5 μM) of KIR-Fc. Kinetic constants: ka, association rate constant (a.k.a. on-rate); kd, dissociation rate constant (a.k.a. off-rate); KD, equilibrium dissociation constantKIR3DL1KIR3DS1KIR3DL2KIR2DL3KIR2DS4

Paper: PMC4992421
